Paper: PMC10940030
Source: Rummagene, which extracts columns of genes from supplementary tables. Genes are given as human symbols even where the study used another organism, and not in the table's order.

Column: ACP2024-6681911.nxml-Table_1-Unnamed_0
Genes (6): PLD1 PLD2 PLD3 PLD4 PLD5 PLD6
